Source: Rummagene, which extracts columns of genes from supplementary tables. Genes are given as human symbols even where the study used another organism, and not in the table's order.

Genes (495): ABCC6, ABLIM2, ABLIM3, ABR, ABTB3, ACO2, ACOX3, ACOXL, ACTN4, ADAMTS17, ADAMTSL2, ADARB2, ADGRA2, ADGRB1, ADGRG5, AFAP1, AFF2, AGAP1, AGO2, AHNAK, ALDH4A1, ALPL, ANKRD35, ANKRD53, AP1B1, ARC, ARHGAP27, ARHGEF10L, ARHGEF19, ARHGEF3, ARHGEF9, ARL6IP4, ARSB, ARSG, ASB2, ASPG, ASTN2, ATP10D, ATP11A, ATP13A2, ATP2A3, ATP2B2, ATP8B1, ATP9A, B4GALNT3, B4GALNT4, BAG1, BAIAP2L2, BAZ2B, BCAR3, BCAS4, BCL3, BEX3, BIN1, BMP6, BOK, BTD, CACNA1H, CACNA1I, CACNG3, CAMK2B, CAMSAP2, CAPN15, CARD10, CARD11, CARS1, CASK, CASP6, CASZ1, CBFA2T3, CCDC17, CCDC88C, CCKBR, CCR6, CD74, CD82, CDH23, CDK5RAP2, CEBPE, CELF4, CELSR1, CHCHD6, CHGA, CHST7, CLCF1, CLEC16A, CMIP, CMTM7, CNDP2, COL14A1, COL1A2, COL4A1, COL4A2, COL5A1, COL6A6, COLEC11, COPE, CORO2B, COX10, CRACR2A, CRB2, CROCC, CROCC2, CRTAC1, CRTC1, CRYBG2, CSF1, CTBP1, CTIF, CUX1, CUX2, D2HGDH, DAAM2, DBN1, DCLK3, DENND3, DGKD, DGKZ, DLX4, DNAH17, DPP6, DRC12, DRC3, EBF3, ECE1, ECI2, EEFSEC, EEIG1, EEPD1, EGR3, EHD2, EHF, EML3, ENOX1, EPHA8, EPS8L2, ERN1, EVA1B, EVI5L, EXOC3L4, FAM131A, FAM234A, FAM53B, FARP2, FARS2, FAT3, FBLN1, FBN3, FBXL19, FBXO39, FBXO41, FCSK, FGD5, FHDC1, FLNB, FOSB, FOXN3, FTCD, FZD2, GATA2, GLB1L2, GLG1, GMDS, GNA12, GNAS, GPC1, GPC4, GPD1L, GPR179, GPR37L1, GPR50, GPR62, GPRC5C, GRAMD1B, GRAMD4, GREB1, GRIK4, GSE1, GSTA3, HAPLN3, HDLBP, HELZ, HGS, HIP1R, HIVEP3, HLCS, HMCN2, HPN, HSD17B14, HSPA12B, ICAM5, IDUA, IFFO1, IFT140, IGF1R, IGF2R, IGLON5, IL34, INPP5A, IQANK1, IQSEC1, IQSEC3, IRGQ, IRX1, ITGB4, ITPK1, ITPR3, JADE3, JAG2, JAKMIP3, JPH3, JPT2, KAT8, KBTBD12, KCNAB2, KCNB1, KCNH2, KCNK10, KCNQ1, KCNT1, KIAA0232, KIAA0930, KIF1A, KIF26A, KIF7, KIRREL3, KLF2, KMT5C, KRTCAP3, LAGE3, LAMB2, LANCL3, LCMT1, LGR6, LHPP, LHX1, LHX9, LINGO3, LOXL1, LRRC55, LRRC7, LRRK1, LRRN4, LTBP3, LY86, LYRM4, MAB21L4, MAD1L1, MAGI1, MAML3, MAP3K6, MAP7D1, MAPK8IP3, MAPT, MBOAT2, MCF2L, MCM2, MDFI, MEX3A, MEX3B, MGLL, MGMT, MICAL3, MICALL1, MICALL2, MICOS10, MINK1, MIPEP, MLIP, MLXIPL, MOB3C, MORN1, MS4A1, MTCL1, MTMR1, MUC1, MXRA8, MYH14, MYO16, MYO18B, MYO6, MYO7A, MYORG, MZF1, NAPA, NAV2, NAXD, NBAS, NCOR1, NCOR2, NECTIN1, NEDD4L, NEK8, NEURL1, NEURL1B, NFASC, NFATC1, NFATC2, NFATC4, NFIX, NFRKB, NHLRC1, NHLRC4, NPR1, NRXN3, NUP210, NYAP1, OSGIN1, PABPC1L, PACS2, PACSIN2, PAK1, PAPPA, PAQR6, PATZ1, PAX2, PAX7, PCOLCE, PCSK4, PDE3A, PGS1, PHEX, PIGL, PIP5K1C, PLCD1, PLCG2, PLCH2, PLEKHA6, PLXNA1, PLXND1, PNMT, POLN, POMGNT1, PPM1H, PPP1R12B, PRAME, PRDM1, PRDM16, PRKAG2, PRKCZ, PSMD4, PTGES, PTGIR, PTGIS, PTGS1, PTPRF, PTPRN2, PXDN, PXN, RAB11FIP4, RABEP2, RAI1, RANBP1, RAP1B, RAPGEF1, RASSF7, RBFOX3, RBM19, RFX1, RGL3, RGS3, RGS6, RIMBP2, RIPOR2, RIPOR3, RPS6KA2, RRBP1, RSPH6A, RXRA, SASH1, SBK1, SCARF2, SCML2, SCUBE1, SDK1, SDK2, SEPTIN9, SFXN5, SGSM1, SH3BGR, SH3BP4, SHANK2, SHISA7, SHISAL1, SIPA1L1, SLC22A31, SLC25A42, SLC25A5, SLC29A3, SLC34A2, SLC39A11, SLC41A3, SLC45A4, SLC4A3, SLC6A3, SLC6A6, SLC8A3, SLIT3, SMAD6, SMARCD3, SMOC2, SNED1, SNTB1, SNX29, SORCS2, SORCS3, SOX30, SOX9, SPATA21, SPECC1L, SPEG, SPI1, SPRED3, SRMS, SRRM4, SSBP3, SSH1, SSTR5, STARD10, STK32C, STKLD1, SULF2, SULT2B1, SUSD2, SYNDIG1L, SYT2, TACC1, TBC1D14, TBC1D22A, TBC1D8, TBX2, TDRD9, TEAD4, TENM2, TENM4, TEX29, TGFB3, TH, THAP4, TLE1, TM7SF2, TMEM102, TMEM200C, TMEM88, TMEM94, TNFSF9, TNK1, TNNT3, TNRC18, TNS1, TNXB, TOR1B, TP53I11, TRAPPC9, TRIP6, TRPV4, TSC22D3, TSEN2, TSHZ2, TSNARE1, TSPAN9, TTC7B, TTLL10, UBAC2, UBE2E2, UBTF, UGT1A1, UNC5A, UNC5CL, USH1G, USP3, UVSSA, VAC14, VAV2, VDR, VEGFB, VSIG10L, VWA8, WDR1, WDR4, WWOX, ZAP70, ZBED3, ZBTB16, ZBTB20, ZC3H13, ZFAT, ZMIZ1, ZMYND8, ZNF423, ZNF503, ZNF75D, ZNF787, ZSWIM3, ZSWIM9
Column: Table1.XLSX-Table_S11-Table_S11_Differentially_methylated_genes_at_2_CpG_sites_between_MET_P_and_CON_P

Genes (956): ABCC1, ABCC6, ABCG8, ABL1, ABO, ABR, ABTB1, ACOX2, ACOXL, ACP7, ACR, ACSF3, ACTL6B, ACTR3, ACVR2B, ADAP1, ADCY1, ADD1, ADGRA1, ADGRA2, ADGRB1, ADGRG1, ADGRG3, ADGRG5, ADM2, ADRA2A, ADRA2C, AEN, AFAP1, AFDN, AFF2, AFF3, AFMID, AGAP1, AGAP2, AGBL2, AGO2, AGPAT2, AHRR, AJM1, AKAP13, AKAP17A, AKT1, ALDH4A1, ALG12, ALPK3, AMMECR1, AMZ1, ANKH, ANO6, AOPEP, APCDD1L, APLP2, APOA1, ARFGEF2, ARFIP1, ARHGAP12, ARHGAP32, ARHGAP39, ARHGAP45, ARHGEF10, ARHGEF10L, ARHGEF3, ARHGEF7, ARID3A, ARID3B, ARID4B, ARL2, ARSG, AS3MT, ASAP1, ASAP2, ASB2, ASIC3, ASMT, ASS1, ATG2A, ATG4B, ATG7, ATP10A, ATP13A2, ATP2A3, ATP2B2, ATP2B4, ATP8B1, ATP9B, ATXN1, B4GALNT3, BACH2, BAHCC1, BAIAP2L2, BCOR, BCR, BIN1, BOK, BOP1, BRD1, BRD3, BRPF1, BSN, BTBD16, BTBD3, BTBD9, C1QC, C1QTNF2, C1QTNF3, C6orf132, CABIN1, CACHD1, CACNA1A, CACNA1H, CACNA1I, CACNA2D3, CACNG4, CAMK2B, CAMSAP2, CAPG, CAPN15, CARD11, CARD9, CARHSP1, CARM1, CARMIL2, CATSPERG, CBFA2T3, CBLC, CBX4, CCDC160, CCDC85C, CCDC88C, CCT8L2, CD74, CD99L2, CDC42BPA, CDH22, CDH23, CDHR5, CDK10, CDK5RAP2, CDX1, CELF5, CELSR1, CEP164, CEP170B, CHD3, CHD6, CHD7, CHGA, CHID1, CHPF2, CHRDL1, CHRNA1, CHST7, CHST8, CIC, CLCN4, CLIP2, CLN8, CMC4, CMIP, CMTM6, CNDP2, CNIH3, CNOT12, CNTN2, COL11A2, COL13A1, COL14A1, COL4A1, COL4A2, COL5A1, COLEC11, COMT, COPE, CORO6, CORO7, CPNE2, CRACD, CREBBP, CRELD2, CRISPLD2, CRLF3, CROCC, CRTAC1, CRTC1, CRYGN, CSPG4, CSTF2, CTBP2, CTDP1, CTDSPL, CTF1, CTIF, CTNND1, CTNND2, CTU1, CUX1, CWF19L2, CX3CL1, CXXC1, CYP46A1, CYTH3, CYTH4, D2HGDH, DAAM2, DAB2IP, DAO, DAPK3, DAXX, DBH, DDAH2, DDX17, DEAF1, DENND11, DENND3, DEPTOR, DGKQ, DHX32, DISP2, DLL4, DMTN, DND1, DOK5, DOK7, DPP6, DRC3, DSP, DST, DTX2, DUSP18, DUSP8, DYM, DYNLRB2, ECI2, EEF1D, EEFSEC, EEIG1, EEPD1, EFR3A, EGFL6, EHBP1L1, EHMT1, EHMT2, EIF4EBP1, EIPR1, ELAVL3, ELF1, ELL, EMILIN1, EML2, EML3, ENAH, ENDOV, ENG, ENTPD8, EPHA2, EPN1, EPS8L2, ERG, ERGIC1, ERI3, ERN1, ESPN, ETNK2, FAM110A, FAM163B, FAM193A, FAM20C, FAM234A, FAM53B, FARP2, FARS2, FAT2, FAT3, FBH1, FBLL1, FBLN1, FBLN2, FBXO41, FCRLB, FERMT3, FES, FFAR3, FGD5, FGFR1, FIBCD1, FIGNL2, FLNB, FLNC, FMNL3, FNDC1, FNDC8, FOXE1, FOXG1, FOXH1, FOXJ1, FOXK1, FOXK2, FOXN3, FRMPD4, FXYD7, FYCO1, FZD10, FZD8, GAL, GAL3ST3, GALNT17, GALNT2, GALR2, GATD3, GCNT2, GDF7, GFI1, GFOD1, GFOD2, GGT5, GHSR, GLB1L2, GLRX3, GMDS, GMIP, GNA12, GNAL, GNAS, GOLGA7B, GPC1, GPN3, GPNMB, GPR107, GPR143, GPR179, GPR25, GPR62, GPRC5C, GRAP2, GRIA3, GRID2IP, GRIN2D, GRM4, GRM5, GRTP1, GSE1, GSTO2, GTF2IRD1, GUCY2F, H6PD, HCFC1, HDAC4, HDAC7, HDGFL2, HDLBP, HHATL, HIF3A, HIP1, HIRA, HIVEP3, HNF1A, HNF4A, HOXA3, HOXA5, HOXB3, HOXD3, HSPA1A, IBA57, ICE1, IDUA, IFFO1, IFT140, IFT54, IGF2R, IGSF21, IL10RA, IL2RA, IL4I1, INAVA, ING5, INPP5A, IPO9, IQCE, IQSEC1, IQSEC3, IRF2BPL, IRF9, IRGQ, ITGA11, ITGA9, ITGB2, ITGB3, ITGB4, ITPK1, ITPR3, JADE3, JAG2, JAK1, JAK3, JPH3, JPT2, KAT2B, KAT8, KATNIP, KBTBD12, KCNAB2, KCNB1, KCNH4, KCNH8, KCNK10, KCNK13, KCNN3, KCNN4, KCNQ1, KCTD10, KCTD11, KDM6B, KHDC3L, KHDRBS2, KIAA0232, KIAA0753, KIAA1671, KIF14, KIF1A, KIF26A, KIFC3, KLF15, KLHDC4, KLHL13, KLHL21, KLHL22, KLHL35, KLK11, KMT5C, KREMEN1, LAMA5, LAMC3, LARS2, LCMT1, LEMD1, LENG8, LGR4, LGR6, LIMS1, LMBR1, LMNA, LMTK2, LMTK3, LOXL1, LRATD2, LRCH4, LRCOL1, LRFN2, LRP4, LRRC1, LRRC74B, LRRN2, LSP1, LSR, LTB4R2, LTBP3, LTO1, LY86, LYL1, LYPD2, LYRM4, MAD1L1, MAK, MAML2, MAMLD1, MAN2A1, MAP2K6, MAP2K7, MAP3K11, MAP7D1, MAPK4, MAPK9, MCF2L, MCM2, MCRIP2, MED15, MEF2A, MEGF6, MEI1, MEX3B, MEX3D, MGAM, MGLL, MGMT, MICALL2, MKNK2, MLLT6, MLPH, MMP25, MNT, MORN1, MPO, MPPED1, MPRIP, MPZL2, MRO, MROH1, MRPL23, MSI2, MSLN, MSN, MTA1, MTCL1, MTMR10, MTSS1, MUC1, MVB12B, MXRA5, MXRA8, MYH14, MYLK2, MYO16, MYO18A, MYO18B, MYO1C, MYO5B, MYO7A, MYO7B, MYO9B, MYT1L, NAA10, NACC1, NADSYN1, NALF1, NANOS3, NAPA, NAT10, NAV2, NBAS, NCAM1, NCOR2, NDUFA13, NEK6, NEK8, NES, NEURL1, NF2, NFASC, NFATC4, NFIA, NFIX, NFRKB, NHLRC1, NID2, NINJ2, NKAPL, NKD1, NKPD1, NKX2-4, NMNAT2, NOM1, NOP14, NOS3, NOTCH1, NOTCH4, NOVA2, NPBWR1, NPTXR, NR5A2, NRK, NRROS, NRTN, NSD2, NSMF, NTHL1, NTM, NTN1, NTNG2, NTRK3, NTSR1, NUBPL, NUP188, NUP210, NUP62, OGFOD3, OPRK1, OS9, OSBP2, OSBPL5, OTOF, OTUD3, OVOL1, P3H3, PABPC1L, PACRG, PACS1, PACS2, PACSIN1, PADI3, PAK4, PALM, PAPPA, PASK, PAX7, PAX8, PCDHA4, PCNX2, PDCD1, PDE10A, PDHX, PDXK, PEMT, PES1, PEX14, PFAS, PGAP6, PHEX, PHF8, PHLDB1, PHOX2A, PI4KA, PIEZO1, PIK3C2B, PIP4K2A, PIP5KL1, PITPNA, PITPNM1, PKN1, PLCE1, PLCG2, PLEC, PLEKHA6, PLPPR3, PLXNA1, PLXND1, PMPCA, PNMT, PNPLA4, PNPLA7, POC1A, POLN, POU2F2, PPARGC1B, PPIL2, PPM1F, PPP1R12B, PPP1R16B, PPP1R2C, PPP1R37, PPP2R5C, PPP5C, PPP6R1, PRAME, PRDM1, PRDM16, PRELP, PREX1, PRKAG2, PRKAR1B, PRKCZ, PRLHR, PRODH, PROZ, PRPF6, PRPS2, PRR12, PRRT1, PSD3, PSEN2, PTGER1, PTGIR, PTGIS, PTGR3, PTPN21, PTPRF, PTPRN2, PTPRS, PXDN, RAB11FIP5, RAB20, RAB36, RAB3IL1, RAB40B, RAB40C, RAB44, RAI1, RALGPS1, RAMP1, RANBP1, RAPGEF3, RAPSN, RARB, RARG, RASAL1, RASAL2, RASIP1, RASL10A, RASSF10, RBFOX3, RBMXL2, RBP3, RBP7, RBSN, RCC2, REELD1, RELB, REN, RGL3, RGS14, RGS3, RHBDD3, RHBDF2, RIN2, RIPK1, RIPOR2, RIPOR3, RITA1, RNF128, RNF216, RNF220, RNF39, ROPN1, RPS6KA1, RPS6KA3, RRAS, RSPH6A, RTL6, RTN4RL1, RUNX2, RUNX3, RUSC1, RXRA, S100A2, SBF1, SBK2, SCUBE1, SDK1, SEMA4B, SEMA6A, SEMA6C, SENP3, SEPTIN9, SERPINA11, SETD1A, SEZ6L, SF3A1, SFXN5, SGMS1, SGSM2, SH2B2, SH2D3C, SH3BP4, SH3TC1, SHANK2, SHH, SHKBP1, SHOX, SHROOM3, SIK2, SIM2, SIN3B, SIPA1, SIX5, SIX6, SKOR2, SLC12A5, SLC17A7, SLC20A2, SLC22A23, SLC22A31, SLC25A33, SLC2A11, SLC35E2B, SLC39A11, SLC43A2, SLC45A4, SLC4A3, SLC5A10, SLC60A1, SLC6A18, SLC6A3, SLC6A8, SLC9A7, SLCO4A1, SLIT1, SLIT3, SMARCA4, SMARCB1, SMOC2, SMOX, SNED1, SNRK, SNTG2, SNX15, SNX29, SOD3, SORBS3, SORCS2, SORCS3, SOX5, SOX9, SPDEF, SPECC1L, SPHK1, SPI1, SPNS2, SPRED3, SPRYD3, SPSB4, SRC, SRL, SRMS, SRPK3, SSBP4, SSC5D, SSH1, SSTR1, ST18, ST3GAL5, STARD10, STARD4, STIP1, STK11IP, STK26, STK32C, STRA6, STX3, STXBP2, STYX, SURF6, SUSD5, SYBU, SYNDIG1L, SYNGAP1, SYNGR4, SYNJ2, SYT7, TACC2, TAF3, TAFA1, TAFA5, TANC2, TAT, TBC1D22A, TBC1D5, TBC1D8, TBC1D9B, TBCD, TBKBP1, TBL1X, TBX2, TBX4, TBX5, TBXAS1, TDRD9, TEAD4, TECR, TEKT4, TENM2, TENM4, TEP1, TERT, TESC, TFAP2B, TG, TGDS, THOC5, THRB, THSD4, THTPA, TLCD3A, TLL2, TLN2, TM7SF2, TMC7, TMEM132E, TMEM184A, TMEM200C, TMEM225B, TMEM232, TMEM240, TMEM266, TMEM9, TMPRSS4, TNFRSF11A, TNFRSF19, TNRC18, TNS1, TNXB, TOE1, TOP1MT, TOP3B, TPGS1, TPH2, TPO, TRAF7, TRARG1, TRIM15, TRIM26, TRIOBP, TRPM3, TRRAP, TSGA10IP, TSHZ2, TSPAN9, TSPEAR, TSPYL2, TSSK1B, TUBGCP3, TXNRD2, UBASH3B, UBE2E2, UBE2N, UBE4B, UHRF1, ULK1, ULK4, UMODL1, UNC5B, UNC5CL, UNC93B1, UPB1, UPK3BL1, UQCC1, UROC1, USH1G, VARS1, VAT1L, VAV2, VAX2, VIPR2, VOPP1, VPS13B, VPS9D1, VSIG10L, VWA8, WDR25, WNK2, WNK4, WNT10A, WNT7A, WWP2, XAB2, XRCC3, ZAP70, ZC3H13, ZDHHC24, ZFAND3, ZFAT, ZFHX3, ZFP36, ZFPM1, ZMAT4, ZMIZ1, ZNF274, ZNF385C, ZNF385D, ZNF423, ZNF524, ZNF608, ZNF703, ZNF710, ZNF75D, ZNF771, ZNF787
Column: Table1.XLSX-Table_S12-Unnamed_1

Genes (411): ABCC1, ABCC6, ABL1, ABR, ACOX2, ACOXL, ACTL6B, ADAP1, ADGRA2, ADGRB1, ADGRG1, ADGRG5, ADRA2A, ADRA2C, AFAP1, AFDN, AFF2, AFF3, AFMID, AGAP1, AGBL2, AGO2, AJM1, AKAP13, ALDH4A1, ARFGEF2, ARHGAP32, ARHGEF10L, ARHGEF3, ARHGEF7, ARID3B, ARSG, ASAP2, ASB2, ASMT, ATP13A2, ATP2A3, ATP2B2, ATP2B4, ATP8B1, ATXN1, B4GALNT3, BAHCC1, BAIAP2L2, BIN1, BOK, BRD3, BSN, C1QTNF2, C6orf132, CABIN1, CACNA1H, CACNA1I, CAMK2B, CAMSAP2, CAPN15, CARD11, CBFA2T3, CCDC88C, CD74, CDC42BPA, CDH22, CDH23, CDK5RAP2, CDX1, CELSR1, CEP164, CEP170B, CHD3, CHD6, CHD7, CHGA, CHST7, CMIP, CNDP2, CNTN2, COL13A1, COL14A1, COL4A1, COL4A2, COL5A1, COLEC11, COPE, CPNE2, CRACD, CRLF3, CROCC, CRTAC1, CRTC1, CTBP2, CTIF, CUX1, D2HGDH, DAAM2, DAO, DBH, DENND3, DISP2, DPP6, DRC3, DTX2, ECI2, EEFSEC, EEIG1, EEPD1, EFR3A, EHMT1, EML3, EPS8L2, ERN1, FAM163B, FAM20C, FAM234A, FAM53B, FARP2, FARS2, FAT2, FAT3, FBLN1, FBLN2, FBXO41, FFAR3, FGD5, FLNB, FLNC, FOXN3, FRMPD4, GALNT17, GALNT2, GCNT2, GFOD1, GFOD2, GGT5, GLB1L2, GLRX3, GMDS, GNA12, GNAS, GPC1, GPR179, GPR62, GPRC5C, GSE1, GSTO2, HCFC1, HDGFL2, HDLBP, HHATL, HIVEP3, HNF1A, HOXA3, IBA57, IDUA, IFFO1, IFT140, IFT54, IGF2R, IGSF21, IL10RA, IL4I1, ING5, INPP5A, IQCE, IQSEC1, IQSEC3, IRF2BPL, IRF9, IRGQ, ITGB4, ITPK1, ITPR3, JADE3, JAG2, JPH3, JPT2, KAT2B, KAT8, KBTBD12, KCNAB2, KCNB1, KCNK10, KCNK13, KCNQ1, KIAA0232, KIAA0753, KIAA1671, KIF1A, KIF26A, KLHL22, KLK11, KMT5C, KREMEN1, LAMA5, LCMT1, LENG8, LGR4, LGR6, LMTK2, LOXL1, LRRC1, LSP1, LTBP3, LY86, LYRM4, MAD1L1, MAML2, MAMLD1, MAN2A1, MAP2K6, MAP7D1, MCF2L, MCM2, MEX3B, MGLL, MGMT, MICALL2, MORN1, MPPED1, MSI2, MSLN, MTA1, MTCL1, MUC1, MXRA5, MXRA8, MYH14, MYLK2, MYO16, MYO18B, MYO7A, MYT1L, NADSYN1, NAPA, NAT10, NAV2, NBAS, NCOR2, NEK8, NEURL1, NF2, NFASC, NFATC4, NFIX, NFRKB, NHLRC1, NKD1, NKPD1, NOP14, NOVA2, NRK, NRTN, NSD2, NSMF, NTN1, NTNG2, NUP210, OTOF, P3H3, PABPC1L, PACS2, PAPPA, PASK, PAX7, PHEX, PHOX2A, PIEZO1, PITPNA, PLCG2, PLEKHA6, PLPPR3, PLXNA1, PLXND1, PNMT, PNPLA4, PNPLA7, POC1A, POLN, POU2F2, PPP1R12B, PPP6R1, PRAME, PRDM1, PRDM16, PRELP, PREX1, PRKAG2, PRKAR1B, PRKCZ, PROZ, PSD3, PSEN2, PTGIR, PTGIS, PTGR3, PTPRF, PTPRN2, PXDN, RAB40C, RAB44, RAI1, RANBP1, RBFOX3, RGL3, RGS3, RHBDF2, RIN2, RIPOR2, RIPOR3, RNF216, RNF39, RSPH6A, RTL6, RTN4RL1, RXRA, SCUBE1, SDK1, SEMA4B, SEPTIN9, SEZ6L, SF3A1, SFXN5, SH2B2, SH3BP4, SHANK2, SHH, SIK2, SLC20A2, SLC22A31, SLC25A33, SLC39A11, SLC45A4, SLC4A3, SLC6A3, SLIT1, SLIT3, SMARCB1, SMOC2, SNED1, SNTG2, SNX29, SOD3, SORCS2, SORCS3, SOX9, SPECC1L, SPI1, SPRED3, SRMS, SSH1, ST18, STARD10, STARD4, STK32C, STXBP2, SYNDIG1L, SYT7, TACC2, TBC1D22A, TBC1D5, TBC1D8, TBL1X, TBX2, TBX4, TDRD9, TEAD4, TENM2, TENM4, TEP1, THOC5, THTPA, TM7SF2, TMEM184A, TMEM200C, TNFRSF11A, TNRC18, TNS1, TNXB, TOP1MT, TPO, TRIM26, TSGA10IP, TSHZ2, TSPAN9, UBE2E2, ULK4, UNC5CL, UNC93B1, UPB1, UQCC1, UROC1, USH1G, VAV2, VOPP1, VSIG10L, VWA8, WDR25, WNK4, WNT7A, ZAP70, ZC3H13, ZFAT, ZFPM1, ZMAT4, ZMIZ1, ZNF274, ZNF385D, ZNF423, ZNF524, ZNF608, ZNF75D, ZNF787
Column: Table1.XLSX-Table_S13-Unnamed_2

Paper: PMC10847534 (part 2 of 2)
